Paper: PMC7430676
Gene lists read by software from the paper's tables and supplementary files (Rummagene). Names were converted to human gene symbols, whatever the organism studied; row order is not kept.

Column: supp_076117.120_Supplemental_Information.docx-3-RBP
Caption: Supplemental Material
Genes (11): YTHDC1 KHDRBS3 RBMY1A1 EIF4B SRSF10 SRSF1 ELAVL1 SNRPA RBFOX1 KHSRP MBNL1
